Paper: PMC5987726
Source: Rummagene, which extracts columns of genes from supplementary tables. Genes are given as human symbols even where the study used another organism, and not in the table's order.

Column: JCB_201801157_TableS1.xlsx-Tabelle1-Unnamed_6
Caption: Table S1 (Excel)
Genes (7): TMEM242, CAMK1D, COQ8A, BRSK2, STOX2, TMEM132D, PTPRN2
